Paper: PMC8664385
Source: Rummagene, which extracts columns of genes from supplementary tables. Genes are given as human symbols even where the study used another organism, and not in the table's order.

Column: ijgm-14-9401.nxml--Gene_Marker
Caption: correlation analysis with ATF3. ATF3 was significantly associated with the majority of immune-related genes (**Table 3**)  Correlation Analysis Between ATF3 Markers of Immune Cells in HB Based on 9 StudiesCorCD19CD20 (KRT20)CD38CD8ACD8BBCL6ICOSCXCR5T-bet (TBX21)STAT4IL12RB2WSX1 (IL27RA)STAT1IFN-γ (IFNG)TNF-α (TNF)GATA3CCR3STAT6STAT5ATGFBR2IRF4PU.1 (SPI1)STAT3IL-17ACCR10AHRFOXP3CD25 (IL2RA)CCR8PD-1 (PDCD1)CTLA4LAG3TIM-3 (HAVCR2)CD68CD11b (ITGAM)INOS (NOS2)IRF5COX2 (PTGS2)ARG1MRC1MS4A4ACCL2CD80CD86CCR5CD14CD16 (FCGR3B)CD115 (CSF1R)CD66b (CEACAM8)CD15 (FUT4)XCL1CD7KIR3DL1CD1C (BDCA-1)CD141 (THBD)CD11c (ITGAX)
Genes (37): IRF4, STAT4, MRC1, IRF5, BCL6, CXCR5, IL17A, IL12RB2, STAT3, STAT6, CD8A, ARG1, LAG3, STAT1, STAT5A, CCL2, MS4A4A, CD68, CD86, CCR5, KIR3DL1, TGFBR2, AHR, CCR3, CCR10, GATA3, CCR8, CTLA4, CD80, CD38, XCL1, ICOS, FOXP3, CD19, CD8B, CD14, CD7
